Paper: PMC11487074 (part 3 of 3)
Source: Rummagene, which extracts columns of genes from supplementary tables. Genes are given as human symbols even where the study used another organism, and not in the table's order.

Column: 41540_2024_441_MOESM3_ESM.pdf-0-Gene
Genes (9): IL13RA2, TSPAN8, CA12, HLA-B, SLC7A5, ESAM, GYPC, ITGA2, BST2
